Paper: PMC13720376
Source: Rummagene, which extracts columns of genes from supplementary tables. Genes are given as human symbols even where the study used another organism, and not in the table's order.

Column: mmc1.docx-0-Gene
Genes (7): KCNA5, KCNQ1, KCND2, KCNH2, KCNE1, GAPDH, SLC8A1
